Paper: PMC6937301
Gene lists read by software from the paper's tables and supplementary files (Rummagene). Names were converted to human gene symbols, whatever the organism studied; row order is not kept.

Column: 41598_2019_55868_MOESM1_ESM.xlsx-Sheet1-Unnamed_3
Caption: across biological validation replicates. The 65 differentially expressed genes are found in Supplementary Table **S1**  Supplementary Table S1
Genes (54): WDR93, NRAP, AMPD2, ELAVL4, STX2, CTTNBP2NL, ARFGAP2, COX4I1, RPLP2, FDXR, WDR12, DNAI3, DBNL, ARRDC3, VWC2L, RPE65, ERI2, PKP2, MFAP5, BCKDK, TRIM38, ASTL, PUS10, COL27A1, CREG1, CTPS2, PPP1R36, MS4A13, SLIT1, GATA3, RC3H2, TOP3A, CELSR3, WDR45, PIGC, GPR143, ANOS1, TBX3, OR56B4, ZFP1, GNAQ, KSR1, MTOR, NCOA6, BNIPL, APBA1, ATXN2L, KLF3, SH3GL2, TRPC3, UNC5C, ACP5, ARSG, PREX2

Column: 41598_2019_Article_55868.nxml--Gene
Caption: from high fertility sires compared to the embryos from low fertility sires (FDR < 0.**1**)  qRT-PCR results for nine genes identified as differentially-expressed between high and low fertility siresATXN2LDBNLWDR93ELAVL4PPP1R36CELSR3LOC112444303 oncomodulinAPBA1PKP2
Genes (8): PKP2, APBA1, WDR93, CELSR3, ATXN2L, PPP1R36, DBNL, ELAVL4
